Paper: PMC4148527
Source: Rummagene, which extracts columns of genes from supplementary tables. Genes are given as human symbols even where the study used another organism, and not in the table's order.

Column: 13073_2014_56_MOESM2_ESM.xlsx-GBM-Gene
Caption: a large human interaction network (which PARADIGM-Shift is not able to work with practically); (**2**)  Aggregate ranking of genes in GBM, OV, and BRCA
Genes (593): PTPRR HOXB3 HLA-DRB5 SPHK1 PRKDC MELK ESR1 KTN1 BCAN INHBE IGFBP2 SH3GL2 PIK3R1 EPHA4 RPL22 SEMA3B CDKN2A PIK3CD OS9 MSH2 SMO CPLX2 EYA4 UGT2B17 XPOT MEOX2 BAMBI MLH1 OR2T34 CEBPA MAPK9 NAB2 EPHA6 DGKD OR52E8 GRM1 MET FAF1 LCK LYZ MSH6 PTCH1 KPNA2 MUTYH MAP2 IFNG ALDOC POU2F1 MAP2K6 SYP SUFU ZNF429 MYO3A MYC E2F1 NRXN3 ELAVL4 MTOR RPS6KA2 UQCRFS1 TOP2A OR5P2 TERT SHH BRCA1 AURKA ASIC2 KLF6 AKT1 ZNF479 PDZD2 CAND1 VLDLR TBCC MAP3K6 ING4 EPHB2 TNFRSF8 GARNL3 CLIC1 MKI67 SIK2 IFNB1 IRS1 PAX5 NCOA4 KLHL9 TRIM33 IGF1R CHL1 ALK TAOK3 EPHA7 RDH10 PTPRZ1 F13A1 TWF1 KSR2 IFNA2 NOTCH4 CHD5 SOX3 RHPN2 BIRC5 CHRM4 KIF3B SRI LGALS3BP APBB1IP TAS1R1 PRKCA TREM1 BAX MON2 EPHA1 OMG IGFBP3 MYO1E ULK1 SMAD4 CDH1 RPA1 GCK TMSB10 FGF5 KCNV2 GNAI1 TNFRSF11B IFNA17 PPP2R5D HLA-DOA ADAM12 EPHA5 SOX2 MMP9 VAV2 ZNF354A MDM4 HLA-E IL15 PIK3C2B IL13 PIK3C3 DDX10 IL13RA1 GPR17 GCLC CYP27B1 RPS6KA3 MYLK2 COL9A3 CYLD HSP90AA1 CHI3L2 EP400 INHBA IFNA1 EPHA8 HOXB1 OR4N4 ATP6V1E1 BCL11A MYT1 GLI2 HCK MAP3K14 NBN GDF10 PDGFRB IRAK3 NDUFA10 ICMT PIM1 CFTR ZNF208 PCOLCE HPR POU5F1 EMP3 BIK COL3A1 TRIP6 PAPPA2 JAG1 OR4S2 LATS2 RAPH1 NTRK3 BIN1 INSRR AKR1C1 TP53 CDKN2B TMSB4Y PRKCQ DHTKD1 FLI1 BRSK1 CEACAM1 GOPC TCF12 HOXA5 DOK6 LTK SOCS1 ANTXR2 PCDH7 BTK ONECUT2 PDGFB LAX1 EYA1 COL6A2 ELMO1 MARK4 ITGAV PURB BMP6 EFEMP1 PIK3CG NOS3 RHOB WNT2 PRKCH SHROOM2 IFNK KLF4 TSC1 PKN1 STK36 EIF5AL1 GAD2 LUM DDR2 RB1 PRKD2 MSI1 EPHA3 PITX2 UTS2 ANGPT1 IL16 POFUT1 ELAVL2 PCDH11Y FZD4 MAD1L1 KCNG2 TEK HOXB13 CCNE1 SIVA1 IFNW1 BMPR1B OR4P4 MYB XPA WT1 MAT2B PGC ZNF33B BRCA2 KCNAB2 APC PPP1CC LTF IL33R AURKB WEE1 SKI PML TOP1 HLA-DRA NMBR MCM7 MMP15 TRIM24 MSN RTN1 RET ROR2 CHI3L1 HSPA8 ZNF92 KLK7 BCAR1 NUMA1 GYPB BCL11B GLI1 NUP214 LIFR MAPK8IP2 MAN1A1 RECQL4 AXL FLT1 COL11A1 CHEK1 PMS1 CTNNB1 MUSK PDE3A TBK1 ELL NRAS RSU1 ADGRB3 NES ADGRB1 CDKN1B GNAS PIK3R4 KIF5A EP300 NCKIPSD SH3BP2 IGFBP6 MAPK15 DST GRN TNC USF1 TAF7 ZBTB48 TFRC PRKCG IQGAP1 PPP2R2C ING3 TAF1L MAL MAPK8IP1 FURIN BMPR1A HABP2 PIK3CA MAGEA1 CSTF2T PIK3CB NF1 LYN STK11 KAT6B TPM2 HGF SERPING1 HNF1A DIAPH3 PAX6 TNFRSF17 THBS2 RYK ITGAL PIK3C2G PYCARD PHLPP1 GSTM5 RCOR1 ATM SEMA3C ACTN1 SERPINE1 A2M STAT1 PROX1 IFNA14 PRDX1 SLC2A2 NME7 CDH8 NTRK2 KCNQ1 ZEB1 FN1 HGFAC SRY DKK2 RYR3 COL1A2 CDK8 TGFBR2 H2AX CYP2E1 GDF15 CDKN2C AQP1 CASP10 MOG PDGFRA CDH3 ACTR3B TAF1 AKT3 PDK2 ATP2B4 SIRT3 HMGA2 TRIP11 FGF4 RPN1 SLC25A13 PDX1 NTRK1 BUB1B MCM10 GAS6 PSMD13 KDR PIK3R5 SNX17 ARHGAP19 FER INHBC FOXO3 TRIM3 ACTRT1 KRAS ZNF117 COL5A1 SRF RBL2 GZMB DDIT3 SAT1 OLIG2 ANXA7 DPYSL4 GYPC CRLF1 MAPK7 SKP2 BTG2 CCNB1 FLT3 MARK1 HIF1A CSK PTPN11 ZNF714 FGFR3 JAK2 FGFR1 PTEN ROCK1 PRELP CDK4 IFNA10 DNAJB1 ISL1 RINT1 EGR1 HLA-G EPHB1 NME3 EGFR ACTA1 NPHP4 IFNA5 PDPK1 ITGA9 KIT VAV3 SLC1A2 MAPK8IP3 CPM EPS15 DCLK1 IFNA6 MFAP5 CHEK2 MYCN CSF3R ARNT KCNA5 FRK CBL PTK2B SPDEF CTDSP2 CAST COL1A1 MGAM ZNF430 ERBB2 SPN CENPF ZNF14 PTK2 FBXW7 UPF2 MGMT GLI3 TENM2 ADA ANAPC10 BMP3 DBH CD46 ARHGAP15 DDR1 SLIT2 PRF1 CUL4A IFNA8 MMP10 ANXA1 LDHA PMS2 NOTCH1 IFNA16 PTPN1 CDC42 HOXA9 ANK2 MRTFA ITGB2 ORAI1 SAA1 CHGA GATA3 SMAD2 CCR5 SMAD3 SPRED1 ATR DOCK1 RAC3 GABBR1 IFNA21 TTK ERBB4 MDM2 ROS1 PIK3C2A TNK2 TYRP1 TSC2 AIFM1 DMBT1 OR2T11 FGFR2 TRRAP AMFR PTN MMP2 ATP5MG BET1 COXFA4 APOD DCX RIT2 IFNA7 FIP1L1 GSX2 PRICKLE1 IRS4 NR4A1 KCNA4 FLT4 PENK TRIM2 CSNK1E MEN1 TNFRSF1B CCND2 PRKAR2A ADAMTS1 CELSR3 DES CTSH RUNX1T1 TENM4 ASPM SOX11 BCL2 HIP1 ILK KLK6 ITGB3 GPNMB RIC8A CFHR1 BCR ANK1 ING1 CDK6 FANCF RIPK4 IGFBP7 PRP4K OR52N5 SPARC
